Source: Rummagene, which extracts columns of genes from supplementary tables. Genes are given as human symbols even where the study used another organism, and not in the table's order.

Genes (131): CHRM5, PRKAB2, GALNT7, LRP4, UGT2B4, CPEB3, SGPP1, H4C8, CYP4F11, AMACR, CENPN, IQUB, SLC16A6, ACSL1, RHOU, GALNT18, HMGCS2, AQP3, EPS8L1, C1QTNF3, CCPG1, MSMB, TM4SF18, HPGD, MYBPC1, IFIT2, UGT1A1, SLC19A2, IFIT1, FMO5, TM4SF1, SCD, PGM3, GNE, H1-2, CITED2, PDE4D, GGT1, FLVCR2, S100P, UGT2B28, ADCY10, SLC45A2, APOF, PRKN, UGT2B15, H2BC21, NUDT8, PPM1J, AKAP6, ALDH3B2, ACADL, PCDH1, PRSS23, STEAP4, TP53INP2, SIDT1, RHAG, PLA2G4A, PDE4B, THSD4, TSC22D1, CRISP3, CACNA1D, TOB1, NPAS2, JAM3, XDH, XBP1, WDR44, OASL, AKAP5, ASAH1, UGT2B11, BCL6, ACSL3, DIXDC1, DIO3, NEK5, GADD45G, TBX10, AZGP1, EVA1B, HBEGF, PRUNE2, LIPH, DNASE2B, ELAPOR1, EGF, ZFP36, ACSM1, GLB1L2, FBXO36, LPXN, NCAPD3, B3GAT1, UGT2B10, CHPT1, MAB21L3, EDEM3, IYD, MNMIP1, CYP39A1, LMO7, ASPH, AGR2, SGK2, LSMEM1, CSGALNACT1, PIERCE2, ATOH8, ACAD8, WIPI1, THYN1, UGT1A3, H1-4, FAM3B, GPT2, HGD, RAP1GAP, ALOX12B, PFKFB2, BCAS1, SPDEF, SLC4A4, MCCC2, SAT1, CAMKMT, OTULINL, HSD17B2, GLYATL2
Column: NIHMS1784916-supplement-Supplementary_Tables_1_to_7.xlsx-Table_3-Supplementary_Table_3_HOXB13-repressed_genes_that_were_or_were_not_rescued_by_G84E_in_Fig_1a
Caption: were purchased from Cayman Chemical. All antibodies used in this study are listed in **Supplementary Table 1**

Genes (54): CES3, ITPR2, CIMAP1B, MMEL1, FASN, ENTPD3, MGAT4A, ZSWIM5, GLRX, ANKRD37, PIGR, FOXD1, FN1, ABCC11, VWA5A, KLK2, LMLN, FKBP11, PAM, FHIT, LRG1, GJB1, MAFF, POPDC1, KLK3, SLPI, VDR, FAM110C, PDZK1IP1, CDH26, SYCP3, GDF15, SI, GPR146, SOD3, ADARB2, HTR5A, INHBB, TM7SF2, TMCC3, UGT2B17, DPP4, ABCG1, CCDC146, UPK3A, DUSP1, ABLIM3, NIBAN1, BHLHA15, CLEC3B, TRPM8, CAMK2D, CTBS, B3GALT4
Column: NIHMS1784916-supplement-Supplementary_Tables_1_to_7.xlsx-Table_3-Unnamed_1
Caption: were purchased from Cayman Chemical. All antibodies used in this study are listed in **Supplementary Table 1**

Genes (23): SLC27A1, FABP12, ACSL3, FABP7, FABP1, FABP3, CD36, ACSL6, ACSL1, SLC27A6, FABP9, PMP2, FABP6, SLC27A4, ABCA1, ACSL4, FABP5, FABP4, FABP2, ACSL5, SLC27A5, SLC27A3, SLC27A2
Column: NIHMS1784916-supplement-Supplementary_Tables_1_to_7.xlsx-Table_4-Unnamed_1
Caption: were purchased from Cayman Chemical. All antibodies used in this study are listed in **Supplementary Table 1**

Genes (18): ACACA, FADS1, ACSS2, ACSL4, ACSS3, HMGCS1, ACSL5, ACLY, ACSL1, ACAT2, ACSS1, ACSL6, HMGCR, HMGCS2, SCD5, ACSL3, ACAT1, FADS2
Column: NIHMS1784916-supplement-Supplementary_Tables_1_to_7.xlsx-Table_5-Supplementary_Table_5_Key_enzymes_that_are_nvolved_in_lipogenesis_related_to_Supplementary_Fig_7a
Caption: were purchased from Cayman Chemical. All antibodies used in this study are listed in **Supplementary Table 1**

Genes (1305): HSPA9, RHPN2, NAP1L4, ERAP1, DNAJB2, GNAS, HOXB13, WIZ, RELCH, CIRBP, ZNF606, RBM47, MED12, FAAH, PHC2, DGAT1, STEAP2, ARFGEF3, FASN, FYTTD1, UFL1, PITX1, CCT7, DPM1, TBX21, EEF2, IARS2, COG3, ERGIC1, ZNF507, AP1G1, FAM120C, TTC8, TNPO3, AHR, SLC35A2, HERC6, ONECUT2, IPO7, HNRNPU, NAMPT, KBTBD6, SSR3, SETSIP, DHFR, BDH1, DECR1, MRPS26, COPB2, SLC25A10, RSU1, TFRC, HSD17B12, SLC25A13, SPIRE1, CEPT1, TRPS1, ACSL3, NCLN, GAPDH, MRPS27, TCP1, RAD17, LGMN, WDR5B, PREX2, AKAP8L, IPO11, RTEL1, P4HA1, SET, SINHCAF, ANK3, IDH3A, HOGA1, HEATR6, TUBB2A, PMS1, MAZ, ATP12A, WDR11, DNAJB6, TIAL1, DNAJC25, BRD7, POLDIP2, DEGS1, SLC35E1, TMED10, LMNA, POLK, TCAF1, RICTOR, MLF2, STYK1, GBF1, ZNF212, EVC2, QSER1, TUBG1, CCDC47, PSMC4, HSPA1L, STAT3, TRMT1L, HIPK1, TIMM44, NPRL2, MPND, RUVBL1, TOR1AIP1, EARS2, ILK, TKT, YTHDC2, DPF2, SGSM3, EDEM3, TRNAU1AP, GTF3C4, SUN2, PLAA, HMG20A, MIDEAS, PCNA, PSMD2, SCO2, RPL24, NDUFA13, AFG2B, RBFOX1, ATL3, NR2F2, YIPF5, SUCLA2, MRPS9, DHX40, HACL2, RGS3, CEP78, TUBA1A, PTPMT1, PSMD14, HNRNPF, FAM168A, MED16, RAB3B, PPOX, GARRE1, SLC25A31, RCN2, MICOS13, ACADM, KDM5B, ATP1B1, PRAME, AHSA1, GCAT, LDHB, ZBTB9, ERAL1, NSUN5, POLD3, QTRT2, SURF4, ABHD12, HADH, ZMIZ1, MAGED1, DAP3, ZKSCAN1, PODN, IDH3G, TNRC18, ACADSB, ELAC2, TFEB, PHC1, CHPF2, CREB3L4, ZNF609, SDF4, SDHA, ARF4, ACADVL, AP1M1, FOXJ3, PDF, SQSTM1, DOP1B, INTS14, MIER1, CREB1, RHOT1, DNAJA2, CPSF2, RHBDD2, TOX3, MYEF2, MISO1, DNAJC19, IMMT, ZNF326, SIX4, CEBPB, TMC4, EPRS1, SLC38A10, PCBP2, ZNF3, ZNF644, CHST14, SRPRA, MYT1, KDM1B, POLR2B, LARP4B, DDX28, PBXIP1, RPL23, CSNK2A2, CBX6, COPA, DNAJA3, SMARCB1, TRMT2A, AP5B1, IPO5, LDHA, PIAS3, GATA2, RAB29, ATP6V1A, HSD17B10, MTO1, TUBB3, ZNF148, COG2, BRAT1, GTF2H2C, SLC25A6, XRCC6, ZBTB5, MIER2, TRMT44, PRKAG1, GGT7, TBL1XR1, UBP1, GUSB, MELK, WDR5, TPP1, SLC25A22, HADHB, FKBP8, CIAO1, GSC, IMPDH2, NDUFA10, YWHAE, ATAD3A, TTC39A, CIC, IQSEC1, IPO4, ATP5F1B, ARID5B, COPE, ASPH, YBX1, LARS2, RASEF, ALKBH5, RALY, MPV17, SLC25A42, UHRF2, MTA1, RFC5, DCXR, RING1, PLOD1, PRKDC, FAM120A, MMP15, GATAD2A, TELO2, P4HTM, SSBP3, USP30, MRPS7, HOXC13, RBM4B, HSP90AB1, SLFN5, ALDH1A3, ATP6V1H, PDK3, NTPCR, XIRP2, ZNF544, MTOR, NOM1, PRKAR1A, SLC25A25, HOXA13, SLC25A40, TBL1X, SLC25A30, DCAF8, NONO, DNAJC7, GGH, ADAMTS1, TOR1AIP2, CSE1L, HAX1, TEAD4, CLN6, FASTKD5, ARID1A, GALNT11, ZBTB4, CTNNA1, MTX3, VAC14, AUTS2, WWC3, SSRP1, DHX15, SLC33A2, MAN1B1, CDC73, MRPS22, MAOA, CLGN, DDOST, SEC61A2, DIPK1B, MSL1, ERF, SMAD4, SLC25A35, ELP3, HNRNPH1, CTNNB1, SMC1A, SALL2, CCT6A, GSC2, PPA2, FASTKD3, POMGNT1, UPF1, H2AC4, SUPT3H, RBBP5, MTFR1L, ALDH3A2, TUBAL3, XRCC1, ARHGEF40, MPDU1, DMAP1, PARP1, ATF1, SIM1, USP7, PNPLA6, TOP1, SLC27A2, GGCX, SLC35B2, GNA11, RBMS2, DHX9, FOXP4, DNAJC10, CSNK1A1L, LEF1, PSD4, CDKAL1, HNRNPM, ACADS, SGPL1, RFC3, FOXD3, CHD6, GPD2, NEK6, HSD17B4, TMX3, CASZ1, IFT56, RMDN3, P3H4, QRICH1, IRX4, TUBB4A, SLC39A7, UBAC2, GNL3, PPP1R10, SMARCA5, ACAD9, DHCR7, MSI2, HELZ, XRN2, INTS4, CCT4, ESRP2, DTWD1, SPINT2, POMGNT2, PCBP1, TUBB, MSX1, FOXRED1, DTX2, VDAC1, ZDHHC13, ZMYM4, BANF1, PDHB, USF1, DHCR24, SARAF, C1QBP, OCIAD2, RTL8C, PYCR1, TLE1, SPTLC1, NFIL3, RB1, ACAD8, ZIC2, DDX17, SEL1L3, DHRS7B, HACD3, RBFOX2, FECH, MRTFA, HNRNPD, B4GALT3, HSPA4, PSMD3, TUBGCP2, BBS1, ANKHD1, SRBD1, ABCB6, MRPS11, ETV3, TRIM33, RINT1, PATZ1, C3orf38, SURF1, NPRL3, TBX1, CDK1, DMXL2, SYNCRIP, BBX, APRT, ACLY, IFT46, HSPA2, HLA-B, TUBA1B, YTHDF1, CANX, AIFM1, ZNF384, SFXN2, TM7SF2, MRPS35, HNRNPUL2, ZMYM2, STOML1, PELO, NCSTN, SPEN, ATP2C1, AP2B1, GTF2I, MLEC, RCOR1, ATP5ME, CHPF, HSPA4L, SEC61B, DNAJB14, NLRX1, SAMD1, TRIM24, ARK2N, RCOR3, NUFIP2, NFIB, NDUFA9, BCKDK, C5orf24, DIMT1, EGFL7, CCT3, UGGT2, SMARCD2, SPHK2, TLE5, ZNG1A, ZNF717, BAG2, ALDOA, GPRASP2, ZDHHC21, CHPT1, WDR6, HOOK3, NR2F1, ALDH6A1, DNAJC16, KPNA4, SMARCA1, B3GALT6, BAP1, RPN1, ABCB7, CKAP4, CDK9, ABCD1, NDUFV1, COPG2, AGPAT1, MBD3, GEMIN4, ZBTB21, SMARCA2, MRPS18B, HNRNPA0, SCO1, RFX2, FADS2, RFC4, ABCC1, ABAT, HNRNPH3, INTS6, RPL38, PDK1, ASMTL, NAGLU, KDM6A, SCCPDH, LRRC41, ZBED5, DYM, TSPYL1, MAT2A, SKI, ATP2A1, IGF2BP3, SAP130, GLG1, SLC25A20, PKP3, SHMT2, BCKDHB, PPP2R2A, NOA1, INTS12, NUP93, FBRS, ABCD3, TM9SF1, SSBP1, DARS2, XPC, SACM1L, HNRNPH2, NDUFS3, CPT1A, AGK, SPNS1, CLPB, OSBPL8, SLC25A16, MROH1, RAF1, HLTF, FOXK1, SMARCD1, SDF2, MAP1B, HDX, SUMO2, SLC25A5, UQCC5, THADA, RPAP1, SNRPB, MTG1, HSP90B1, MOV10, TMEM177, EEF1A1, HDAC2, ARMC6, PIGS, HSPH1, CDIPT, PBRM1, ZFR, CTSB, RPA1, ABHD14B, TRIM28, ZBTB20, TMEM165, AMFR, PIGX, LPCAT3, PCGF3, MED12L, CBR4, NUBPL, GPHRA, MAPKAP1, DDB1, ZNF525, ZNF358, WRNIP1, CHD8, FEZ2, STAG2, SLC25A26, HOOK2, USP9X, NEU1, TMPO, ARCN1, PAM16, INTS2, CCDC146, NFATC1, CALU, XPOT, N4BP2L2, IGBP1, MLF1, PHF2, DNTTIP1, SACK1H, ADCK1, CIAO2B, SLC25A17, BRMS1L, USP11, BAG6, ZNF251, DDX5, SUCLG1, EPM2AIP1, UNC45A, FOXA1, RESF1, TMEM33, ZNF446, AOC1, POLG2, HK1, AFG3L2, HIRA, SCFD1, GRHL2, ACAD10, MNX1, CAND1, LENG8, CCT5, ALG1, PIGO, PDXDC1, UGT2B15, AAR2, BCL6, MYBBP1A, GANAB, PARL, SMAP2, AKAP8, STIM1, AP1M2, YME1L1, PIGT, LRIF1, XPO6, PLEKHH3, C5orf15, SMARCE1, SLC25A19, TMPPE, CBX3, SAMHD1, ALDH1A1, SMC3, H2AC1, TMEM131, DNAJB4, STUB1, KIAA1217, PPP3CA, RBM14, ZNF281, NCOA1, INTS11, SREBF1, TP53RK, NDUFA5, ABHD11, AP3D1, NFYC, TECR, PBX4, TUBA1C, MAP2K3, DNAJB11, IMPDH1, GATAD2B, SS18, MAP1S, EWSR1, YTHDF2, SUGP2, IRF2BPL, LONP2, SLC25A1, IPO13, SUPT16H, SMARCA4, HDIP1, COPG1, SIN3A, GPRASP1, MLH1, NME3, BMI1, PHF21A, TIMM23B, SF1, KDM2B, DGKE, PFKP, APP, PSMC6, TENT4B, MADD, SCAMP3, HPS6, PREB, TRAFD1, TRAM1, OPRK1, PARP2, FIS1, SMCHD1, ACY1, NPM1, RBM39, PSMD1, DICER1, MSI1, HLA-A, ANP32B, MRPL28, MAGEA12, TIMMDC1, BCOR, NFYB, MRPL4, AGPAT5, AP1G2, NDUFS2, TRIP13, ATP5F1A, PRPF8, RFX3, RCN1, SFXN1, H4C1, PPP1CA, ATAD3B, CBX4, POLR2C, ARHGEF5, MATR3, POLD1, TMCO1, CHD4, PRMT5, MON2, SLC25A3, PFKM, ZNF703, SDF2L1, NR3C2, NAP1L1, VPS51, ESYT1, USP9Y, FASTKD1, RARS2, STK39, SQOR, TUBB4B, FMNL2, SFXN3, MTA2, HOXC12, EHMT1, NUP188, PANK4, REPIN1, ATP1B3, IDH2, NCOR2, CCT8, DDX1, TNPO1, NDUFS8, TIGD5, EI24, PTCD2, SERAC1, KDM5A, ICMT, SLC27A4, FIGNL1, THTPA, PRPF6, RHOT2, ANGPTL4, ABHD18, RRBP1, ADNP, VCP, LPCAT4, VWA8, SNRNP200, PSMC2, SLC25A21, NSUN2, HSPD1, ODR4, PHB2, STAU2, ALDH1B1, STK33, HNRNPAB, ATP2B1, HYOU1, ATF7, XPO5, ATP5MK, HNRNPK, SLC25A36, GDF15, EXD2, ALG2, ATP5F1C, KDM6B, KPNB1, TCF25, AP3M1, BRD8, ALOX15, CSNK2B, MAP7D1, RFX5, ACTB, CAD, SF3B3, MAGEA2, PYCR3, TERF2IP, ETFA, TAF6L, ILF3, EMSY, PLPP6, AASS, COQ8A, POM121, SLC39A6, STAU1, NKX3-1, PDE10A, SHROOM1, L2HGDH, ATP5PB, BCHE, MSH6, TBX3, ZNF827, MAGEA10, TUBA4A, TBCD, SRD5A3, C17orf75, ACOT8, NAAA, GTF3C2, BZW1, SLC48A1, MBD1, BTAF1, FCSK, PLCB4, AR, EIF2B5, MAGED2, NCOA2, ALDH18A1, NCOR1, PSMC1, GCDH, RBBP4, SLC2A1, IRAK1, NDRG3, GALK1, SLC25A23, CTPS1, GSE1, FOXP1, SWSAP1, HDAC1, DYNC1LI1, DNAJA1, NME2, FBRSL1, QPCTL, MMS19, EFR3A, MCM7, EFTUD2, HSPA5, ESRP1, FN1, ADGRG6, COXFA4, NACC2, PIGM, POLB, PI4KA, ATP5MG, GTF2IRD2, ILF2, CLPX, DPP7, ACSL1, SIN3B, RFXANK, SAMD11, TCF7L2, TARS2, YWHAQ, NDUFS1, EFHD2, NFATC2, ISOC2, MBOAT7, ZNF865, SMARCC2, MICU1, HMG20B, HIGD1A, GCN1, SFXN5, ATP1A1, EIF2B3, PGAM5, SLC1A5, EIF4A1, EBF2, PPP2R1A, STT3A, SLC16A1, SKP1, DENND11, IPO9, KLK3, TRERF1, COQ8B, PYCR2, TIMM50, ANP32A, AGPAT3, RNF111, ELP1, ZNF362, ZNF687, SPG7, EHMT2, MFN1, PIAS1, BAZ1A, CBX8, DAZAP1, GUF1, OXA1L, CSNK2A1, PDE4D, TCERG1, SEC22B, PSPC1, ARFGEF1, TBX2, STOML2, TYK2, USP54, RPS2, SUCLG2, ARFIP1, ZBTB37, RRM2B, TTC27, JMJD1C, SMN1, PMS2, LMBRD2, OGDH, RSAD1, MYO19, TUFM, PISD, SIAE, BMAL1, ANGEL2, TMEM126A, DBT, HSPA1A, RAD23B, EXOC5, NT5DC2, IPO8, ARL1, HNRNPC, TENT2, SLC10A7, FAR1, PSEN1, TSEN34, MIGA1, TCTN3, VTN, LPCAT1, SLC25A32, PRKACB, ERLIN2, SLC25A11, TMEM184C, RNF2, RUVBL2, NUBP2, ATP5MF, LAMP2, MAGEF1, SMARCAL1, ECH1, RETREG3, TUBB1, SP1, HSDL2, LRPPRC, TTI1, GLUD1, INTS3, RCOR2, SPTLC2, AKAP11, TFB2M, ZNF426, HNRNPR, MLX, PHC3, ATXN1L, MYO5A, ZFHX3, ARMCX5, DNAJB12, TOX4, FOLH1, ZC3HAV1, COPB1, CPSF7, STARD3, CEP170, NF1, CHTF18, KANK2, STX18, RETSAT, INTS1, SLC25A4, PARP9, LENG9, TIMM21, KPNA1, COMT, FPGS, NRIP1, XPO1, SELENBP1, TLE3, NDUFB4, H2BC3, MAGEA6, TDRKH, CCT2, CCAR2, ARID2, FANCI, PDZD2, ESYT2, HDAC3, CLPTM1L, NPEPPS, CHD1L, VDAC2, UBE3C, CDS2, SSR4, H2BC1, HEMK1, MTHFD1, NOP58, DNM2, PCK2, INTS9, ZNF608, PURA, NSF, ACTA2, OTX1, ZMYM3, RFC2, NDUFS7, CYC1, HKDC1, TAMM41, POU2F1, ACAT1, APLP2, RBPMS, LDHD, FAF2, ZNF680, PRKD1, COG4, PSMC5, TTC21B, PHGDH, RANBP6, YWHAG, CHD3, PEG3, ADAR, ATN1, MUTYH, LAMB2, SSR1, ECPAS, TUBB6, AHCTF1, ZNF430, SLC25A15, VPS4A, IQGAP3, DHRS13, SP2, NFIC, KDM1A, SLC3A2, MRPS23, NDUFAF6, RUSF1, KPNA2, ACTL6A, NXPH4, MLST8, RFC1, HNRNPCL3, EMD, TBC1D9B, PSMC3, KIFAP3, POLRMT, DNAJC11, SLC30A9, PHF14, ZNF518B, C2CD2, EIF2B4, PKM, IDH3B, PC, CUX1, RPN2, DDX3X, TARDBP, DECR2, NOP56, SFXN4, MOCS3, CYFIP1, TMEM126B, P4HB, EPB41L5, METTL13, IGF2R, HNRNPDL, ARAF, RBM4, LPGAT1, UBA52, FOXRED2, MBD2, FARSA, RO60, GPR22, MRPS2, LIG3, HADHA, NFIX, HNRNPUL1, SLC25A29, SEC61A1, SEC16A, PTCD3, PPP6C, ZNF318, OGT, NLK, RAB10, HSPA8, XRCC5, POLR1B, ATP2A2, RHBDD3, CNNM3, CNNM2, PRR12, SLC25A12, PTDSS1, AARS2, TRPC4AP, SLC67A1, ATXN10, DCAF7, PRPF39, PML, RFX1, XPO7, MCM3, TIA1, STX17, NRP1, DERL1, SMARCC1, PFKL, COPZ1, BSG, AFG2A, H3-4, UQCRC2, PPP6R3, CLOCK, UGT2B17, SNRPD1, SRR, TM9SF3, ITM2B, LYPLAL1, OSR2, HDAC6, LMNB1, QSOX2, HSPB1, ARNT, FUBP1, SRPRB, APOL2, CDH1, ZBTB45, BCKDHA, CUL2, EHF, NFIA, EEF1G, RPS10
Column: NIHMS1784916-supplement-Supplementary_Tables_1_to_7.xlsx-Table_6-Unnamed_4
Caption: were purchased from Cayman Chemical. All antibodies used in this study are listed in **Supplementary Table 1**

Genes (1223): B3GALT6, LMBRD2, LPCAT4, HNRNPF, ZDHHC13, DNAJC11, ZFHX3, SMC1A, SKI, XPNPEP3, CNNM3, TUBB2A, TAMM41, GATA2, RARS2, PATZ1, MRPS9, SERAC1, HNRNPH2, PELO, SLC27A2, FAM91A1, RBPMS, ZNF703, RBMS2, SNRPE, KANK2, FUBP1, DHX40, LPIN3, UBA52, UBAC2, CTPS1, SMARCC1, PLD3, ARK2N, ONECUT2, NDUFA5, DNAJB11, TIMM29, HSPA5, SPIDR, TIMM17A, CDS2, PSMD11, ABCD3, FASTKD5, DYNC1LI1, FOLH1, PDCD6, UQCC5, MRPS23, TBC1D17, L2HGDH, PSMD3, TRMT2A, ZNF362, HIPK1, ATF1, SIM1, FAAH, SCCPDH, NR2F1, LEF1, RAF1, FASTKD4, PBX2, SLC16A1, HNRNPM, GALNT3, MON2, TP73, PRORP, H4C1, PI4KA, PCBP2, CCDC47, HNRNPD, TRIM28, HK2, ACADS, HLA-B, SPINT2, SLC67A1, COQ5, ABCD1, MTO1, HAX1, MAGEF1, SSBP3, UPF1, BBX, PPP2R2A, NOP56, BANF1, CHPT1, ACTA2, SACM1L, TUBA1C, DDX17, MED12, C1QBP, MIDEAS, ARCN1, IPO7, POLR2B, POLK, PRKACB, MTG2, PRKAR1A, SLC25A42, SALL2, OTX1, PMPCB, PCGF5, PSEN1, C17orf75, MRPS18B, STT3A, SMCHD1, DDX28, NAP1L1, HNRNPA0, MROH1, FBXL6, CCT8, AP1M1, MT-CO2, PSMC6, COXFA4, PDS5A, POU2F1, ADAMTS1, TC2N, AP2B1, LDHA, LDHD, NUFIP2, IARS2, NSUN2, TRMT2B, GPRASP2, PPP2R1A, SMC3, CSNK2B, NEK6, CHTF18, PCGF3, RBM39, SLC33A1, SURF1, RTEL1, DNAJA3, STIM1, TECR, DNAJC19, SQSTM1, BTAF1, DHX15, SQOR, TOR1AIP2, DDOST, ZMYM2, PDHB, TIMMDC1, XPOT, VARS1, CS, STEAP2, SPTLC2, PIGM, C5orf24, SP2, SRD5A3, TNPO3, LAMP2, TIMM50, ZBTB20, D2HGDH, MAP2K3, TBX1, STAU2, SLC25A22, GANAB, SCO2, MPV17, STX18, PDE4D, PDXDC1, MED16, NLRX1, SAMD11, PPP1R10, CIAO1, TUT1, SFXN3, SRR, CREB3L4, ACSL3, ZDHHC21, SLC2A1, KPNA4, GBF1, MT-ATP6, AARS2, EI24, HASPIN, EHMT1, RSAD1, PDE10A, RHOT1, ABCC1, APP, NAAA, SEC16A, HACL2, NUBPL, GEMIN8, SLC25A19, NUP93, RFC1, AR, SLC25A26, TEX10, SNRPF, TIMM23B, PHF21A, UQCC3, DNAJA1, LRRC41, IGF2R, ATP2A2, PPP6R2, OMG, PSMC5, PPOX, STUB1, TLE3, PSPC1, FIS1, RYBP, VAT1, BCL9, RBFOX1, RING1, RMDN3, FOXJ3, HNRNPH1, ACTB, TTC21B, RAD23B, RBM47, HADHA, DBT, GPRASP1, HMG20B, CEP170, PSMA2, TLE5, CDK1, FAM120A, MISO1, MRPS35, STAG2, RINT1, NCLN, SEL1L3, ELP1, CHD1L, TMPPE, MGAT2, MSI2, ATAD3B, FN1, PPP6R3, PYCR2, BCKDK, NFIL3, ALDH18A1, SFXN1, CLPX, ARFGEF2, ATF7, TBL1XR1, IRX4, H3-4, SLC25A21, TBX3, PRKDC, CSE1L, SYNCRIP, SLC25A25, ZNF507, CDC73, HIGD1A, DNAJB14, HDAC3, COMMD2, TCF25, FOXA1, NCSTN, TUBGCP2, YBX1, ATP5MG, H2BC1, EEF1A1, DARS2, ALDH3A2, OSR2, EIF2B5, USF1, YTHDC2, DOP1B, EEF2, TXN, ERGIC1, ATP2B4, HDAC2, LMNB1, CCT5, TRPS1, AKAP8, PNPLA6, VRK2, TUBA4A, NDUFS7, KIAA1217, BAG6, SLC30A4, PYCR3, TMED5, GUF1, YWHAG, ZKSCAN1, PSMB2, RBM4, SNRPD2, CDC123, COQ8B, EHMT2, ENTPD5, CDSN, TMED10, MNX1, SET, ABAT, PANK4, GALNT1, ATP5ME, P4HTM, CLN6, SAP130, INTS11, TMEM126A, ARNT, NME3, AMFR, TM9SF1, DNAJC25, DNAJB4, ORAI1, COA3, SDF2, ZNF606, LARP4B, RPLP0, EIF4A1, CLPB, EXD2, TFB2M, HNRNPR, STX17, NAMPT, BAG2, BSG, MSX1, ATP5F1C, DNTTIP1, NCOR2, CALU, PSMC1, SLC25A4, MBD3, PFKL, DICER1, GTF2H2C, YTHDF2, RNF2, COX15, ESYT2, CPT1A, PPA2, NFYC, FAR1, CAD, NRP1, KEL, MAGEA12, IPO13, GLYATL1, MSI1, SLC25A40, SLC39A7, ZNF384, BRAT1, SFXN4, FAM120C, MRPS14, PRKAG1, FOXRED2, MAGED2, XRCC1, NDUFA9, ACADM, FIGNL1, RPL38, RAB18, TUBB4A, GSE1, ANP32B, NFIB, HADHB, MRPS22, EIF2B3, TUBA1A, NSUN5, CDK9, IGF2BP3, RHPN2, PSMD1, TRAM1, HOXB13, CDH1, LAMB2, CSNK2A2, SLC25A32, PPP1CA, SUMO2, TOR2A, SLFN5, ACOT8, ALDH1A1, C5orf15, PLEKHH3, GEN1, DNAJA2, PDK1, TMEM165, COPE, ADAR, FOXRED1, SDF2L1, TMPO, MRPL37, NR2F2, NUP42, DCXR, SLC25A1, ARID5B, PRPF39, SEC22B, OGT, MAOA, ARHGEF5, LRP11, MKX, H2AC1, SAMHD1, KDM1B, MYBBP1A, CKAP4, FAM168A, EPRS1, TUBB3, RHBDD2, HNRNPCL3, TUBG1, HOXC12, AP3D1, COPB1, HADH, CTSF, RANBP6, HSPD1, TXNIP, COG3, AHCTF1, CCAR2, CHCHD3, ESRP1, DCAKD, ERAP1, SLC46A1, NOP58, DHCR24, NPRL3, ZNF746, PTPMT1, ATP1B3, PTDSS1, CTSB, SLC35B2, USP7, TDRKH, STOML2, PRPF8, PURA, TBX2, BDH1, XPO1, CTNNB1, MATR3, SUCLG2, ISOC2, INTS1, SUCLG1, LPCAT3, HKDC1, MOGS, APLP2, RO60, HNRNPU, RPN2, POMGNT2, RPL24, TRNAU1AP, MBOAT7, ARMCX5, TENT2, YWHAQ, ATP1A1, TMCO1, ARFGEF1, THADA, ACADSB, SPG7, UBAP2L, SMUG1, MADD, MFN1, SLC38A10, NETO2, RPL27, MYT1, SEC22A, MUTYH, ZMYM3, AGPAT3, ILF3, ANGEL2, TLE1, UFL1, PCNA, ACAT1, UGT2B15, DTWD2, SMARCE1, DECR2, SLC7A11, RTCA, TUFM, HNRNPH3, PARL, RPA1, ADGRG6, MAGED1, NKX3-1, LAS1L, SNRPB, COPG2, RAB29, MSH3, ATP12A, HSDL2, ACSL1, PFKP, ERBIN, ZNF609, SECISBP2L, HSD17B12, TCF7L2, SMC2, HEATR6, PPP1CB, PCBP1, SUCLA2, LPCAT1, SLC25A3, MAP7D1, HACD3, NONO, EIF2B4, PCK2, TUBB6, LGMN, APMAP, TRMT44, NUP205, DNAJC10, RPL23, DSC2, GTF3C4, MRPL4, GGCX, ALKBH5, EPM2AIP1, VAC14, RESF1, MBD1, DDX5, CNP, H2BC3, MRPS26, TMEM177, STK39, MAST3, RBFOX2, NAP1L4, ADNP, CHD3, NRIP1, CIAO2B, UGT2B10, PHB2, ERLIN2, GUSB, BRAF, ZMIZ2, POM121, CHST14, SAMM50, GATA6, ZNF608, AKAP8L, SMARCAL1, MCM7, METTL13, MAN1B1, NDUFS1, ZMIZ1, FARSA, EPB41L5, HELZ, MCM3, DAZAP1, TNPO1, PSD4, MIER1, MRPS28, PBXIP1, SLC25A35, FOXP1, TMEM184C, CPSF7, TSPYL1, B4GALT3, MAGEA2, HSP90AB1, CANX, ERAL1, PDK3, HSPA9, STAT3, INTS6, LPGAT1, RFC3, P3H4, KDM5B, DHRS7B, FBRS, GTF3C2, ANK3, ATL3, SF3B3, SSBP1, GAPDH, CCT6A, GBA1, SMN1, USP11, UMPS, CCT7, DGKE, USP9X, NFIA, ETFA, AFG2B, ACTL6A, GGT7, NT5DC2, KIAA0586, LDHB, RFC5, TELO2, CYC1, TKT, ILF2, IPO8, COG2, CDIPT, COMT, MRPS27, MACF1, CASZ1, AGPAT5, IMPDH2, ELP2, SLC25A10, AHSA1, PIGX, ALDH1B1, TRIM24, PYCR1, COX11, CCT3, TIA1, AAR2, DNAAF5, INTS9, AP1B1, SLC25A15, UGT2B17, POLRMT, PREB, RBM4B, SPEN, IDH3G, HSD17B4, DCAF7, ATP5MK, STYK1, SMARCC2, ASPH, ATL2, PRAME, PHC3, TUBB, DPM1, TOX3, OCLN, PPP6C, SLC25A12, HLA-A, DNAJC16, HEMK1, MMS19, TMX3, ATXN10, ALDOA, ZC3HAV1, SINHCAF, ACAD10, MTOR, TRIP13, PLCB4, UNC45A, NDUFB4, ATP5MF, PRDX2, WIZ, RHOT2, PHLDB3, BZW1, SMC4, ATP5F1B, RPN1, QSOX2, DNAJC7, XRCC6, THTPA, RRM2B, SUN2, MMP15, ATAD3A, KLK3, QRICH1, DLST, EDEM3, SP1, MTHFD1, TRPM4, FASTKD1, RETREG3, TENT4B, PC, PEX1, HK1, VDAC2, TMC4, CHCHD4, BBS1, NME1, ABCB6, APRT, SMARCD2, KDM1A, CTNNA1, RFX1, DNAJB6, DNAJB2, TM9SF3, ARID2, ATP1B1, EXOC5, ACTR3B, ADAM15, COPZ1, TTI1, PPP2CA, LIG3, ATXN1L, MYO19, RRBP1, TARDBP, PSMD2, GALNS, MOV10, NDUFS2, MTFR1L, SIN3A, EMD, SSR4, SLC27A4, COPB2, RCOR1, TRIM33, CDKAL1, DIPK1B, ZNF160, NPEPPS, CLGN, SUGP2, ARAF, MTFR1, NCOR1, RTL8C, EWSR1, ADCK1, SMARCD1, HSPA1A, HNRNPK, TARS2, PYROXD2, PEG3, RFC4, ARL13A, DHFR, ANKHD1, SF1, SLC3A2, YWHAB, NCOA1, SLC25A13, VTN, OGDH, RPS10, ARMC6, CBX4, FAF2, NKIRAS1, RICTOR, ZBTB45, AP1M2, FPGS, ALDH1A3, AP5B1, FOXP4, NAGLU, ATP2B1, FCSK, PRPF6, AP1G2, LRPPRC, TIMM21, SSR1, UQCRC2, NPM1, KDM6A, USP9Y, PSMC4, TUBB1, ENTPD6, RPAP1, MAGEA6, SLC25A36, ATP6V1H, HM13, ATP2A1, RFC2, NEU1, MED12L, IMPDH1, MRPS7, SURF4, RELCH, TIGD5, ABCB7, RCOR3, FOXD3, SLC25A17, COQ8A, MAT2A, UBR5, MTA2, NACC2, ZFR, PLPP6, ARID1A, ACSF3, HNRNPAB, ECH1, CEBPB, DLG4, MLF2, XPO5, PGAM5, ZIC2, ACADVL, RAB3B, ACAD8, HNRNPDL, CLPTM1L, IDH2, HDIP1, SPTLC1, ATP2C1, PRKD1, BCKDHA, HSPA1L, GATD1, FECH, VCP, RUVBL2, DHCR7, PMS2, RCN1, FKBP8, VPS4A, MLH1, MAD2L1, NUP188, NR2F6, PFKM, HOXC13, WRNIP1, SLC25A16, MAP1B, LENG9, RBBP7, MLEC, SDF4, NDUFS3, OXA1L, HSPA2, RALY, COPA, POLDIP2, INTS14, COPG1, PARP9, ARF4, NDUFA10, ZW10, EARS2, RLIM, ZNF358, TCAF1, HLA-C, HSPB1, ETV3, ARF1, CEP78, VPS8, TTC38, POLR2C, PIAS3, ESRP2, SEC61B, WDR5B, CAMK2D, NF1, PPP3CA, AP3M1, IPO9, PTCD3, DDB1, GCDH, NDUFA13, KPNB1, AHR, RCN2, SLC25A29, RBBP4, COG1, CHD6, USP54, DERL1, SPINT1, ARL1, SMARCB1, GATAD2B, FANCI, XRCC5, PHGDH, NFATC1, DPF2, IFT56, SMPD4, CDC42BPG, NIBAN2, SGSM3, RHBDD3, P4HA1, MRPS34, SNRPD1, IRAK1, SLC25A6, SPHK2, CPS1, ZNG1A, CBX1, TNRC18, RAD17, TIAL1, IRF2BPL, SMAD4, ECPAS, VDAC1, HSP90B1, XPO7, SWSAP1, GNL3, TUBA1B, DHRS13, NARS2, SFXN2, YIPF5, ALDH6A1, ATN1, GSC2, VILL, REPIN1, ALOX15, DECR1, SKP1, ZMYM4, SMARCA5, ICMT, PAM16, GCAT, PARP1, PTCD2, PIGS, DNAJB12, GNA11, SEC61A1, BCKDHB, PSMD14, ACAD9, ZBTB37, COG4, HSPA8, HNRNPUL2, FOXB2, ATP5F1A, TMEM33, HNRNPC, TPP1, INTS3, HDX, CFAP96, H2AC4, ELP3, EEF1G, SCAMP3, NFIC, KPNA2, FASN, GPAT4, ACACA, SGPL1, MELK, MSH6, ZNF148, SORCS1, CIRBP, NFIX, CBX8, TRERF1, POLB, ZNF717, DYM, SPNS1, SLC35A2, CCT2, LYPLAL1, IQGAP3, ARFGEF3, SLC33A2, SDHA, ATP6V1A, UBP1, PSMC3, YME1L1, CCT6B, UGGT2, ERF, EIF2B2, YTHDF1, SLC25A11, DYNC1LI2, HOOK2, TBC1D9B, TFAP4, BCOR, ALG1, HLTF, ECHS1, SSR3, TTC8, NXN, PITX1, HDAC1, COQ2, CSNK2A1, RUSF1, SLC1A5, DCAF8, NDUFS8, SLC25A23, SHMT2, NLK, C2CD2, SRPRB, IPO4, RBM14, TIMM17B, SLC48A1, SMARCA4, PARP2, SNRNP200, AGPAT1, IMMT, NUBP2, PIAS1, CAND1, MTA1, UBE3C, GLUD1, SLC35E1, RETSAT, TUBAL3, LONP2, HSD17B10, TUBB4B, GCN1, NTPCR, CUL2, QTRT2, FASTKD3, FBRSL1, YWHAE, SIAE, TTC27, HOOK3, AIFM1, DHX9, TMEM126B, RUVBL1, GNAS, DPH6, PUM1, RAB10, MYEF2, TCP1, CCT4, ABHD12, AFG3L2, SIN3B, PNKD, SYNGR2, ZNF281, HOGA1, ATP5PB, GALK1, ATP5PO, PLA2G4F, CBX6, CIC, WDR5, FADS2, LRIF1, PRKACA, AFG2A, P4HB, ATPAF1, SMARCA2, PBRM1, SPSB3, INTS12, PSMC2, EFTUD2, CBX7, PKP3, CUX1, YWHAZ, CHD4, IQSEC1, SLC25A5, NOM1, AGK, TM7SF2, BMI1, HSPA4, TOP1, GSC, DAP3, MAGEA10, SETSIP, TAF6L, ARHGEF40, AOC1, RPS16
Column: NIHMS1784916-supplement-Supplementary_Tables_1_to_7.xlsx-Table_6-Unnamed_11
Caption: were purchased from Cayman Chemical. All antibodies used in this study are listed in **Supplementary Table 1**

Paper: PMC9117466
